Paper: PMC8426487
Source: Rummagene, which extracts columns of genes from supplementary tables. Genes are given as human symbols even where the study used another organism, and not in the table's order.

Column: 42003_2021_2562_MOESM5_ESM.xlsx-cell_cycle_genes-S_genes_and_G2M_genes_used_to_calculate_cell_cycle_scores_in_Fig_4
Caption: Supplementary Data 2
Genes (43): RAD51AP1, PCNA, POLA1, CLSPN, USP1, RRM1, MCM4, CENPU, RFC2, CDC6, BLM, DSCC1, CHAF1B, UBR7, RRM2, CDCA7, POLD3, TIPIN, EXO1, WDR76, NASP, MCM6, RPA2, CASP8AP2, SLBP, CCNE2, TYMS, PRIM1, MCM5, HELLS, GMNN, ATAD2, MCM2, FEN1, RAD51, E2F8, MSH2, GINS2, UHRF1, CDC45, UNG, DTL, BRIP1

Column: 42003_2021_2562_MOESM5_ESM.xlsx-cell_cycle_genes-Unnamed_1
Caption: Supplementary Data 2
Genes (54): MKI67, CCNB2, NDC80, CDC20, CDCA3, ECT2, KIF2C, BIRC5, CKAP2L, CKAP2, KIF23, HJURP, JPT1, KIF11, G2E3, KIF20B, AURKB, CTCF, CDK1, CENPF, CENPE, TMPO, SMC4, CDC25C, TACC3, TPX2, CDCA8, GTSE1, CENPA, HMMR, NCAPD2, ANLN, GAS2L3, CDCA2, HMGB2, LBR, PSRC1, AURKA, NEK2, TOP2A, ANP32E, PIMREG, BUB1, CKAP5, NUSAP1, CKS1B, UBE2C, DLGAP5, CBX5, TTK, CKS2, RANGAP1, TUBB4B, NUF2

Column: 42003_2021_2562_MOESM10_ESM.xlsx-gene_module_report_49-Unnamed_1
Caption: achieved by extracting 52,629 annotated tumor cells from 5 HB tumor and PDX samples (HB1**7**)  Supplementary Data 7
Genes (2446): MATR3, FIRRM, ACADSB, PDIA5, NFATC2IP, ADGRG4, MAGED4B, AKR1C3, NFATC3, NEU4, CRLF3, FOXM1, DIP2B, MCM6, NCALD, SLC20A1, AHI1, MDFIC, SHISA2, MAFF, DNAAF11, MPO, HSPD1, ALDH1B1, FTL, CPEB3, OIP5, CALY, CCNB1, USH1C, AKAP12, ZFHX4, SMPD1, AKAIN1, WDHD1, RPL19, HSPA9, NOP58, SMOX, SEPTIN6, C4BPA, PLPPR5, VGLL4, UBA52, FAU, GABRE, RPS28, CSMD1, INCENP, OGN, FOXN3, FMN1, NEK11, ATXN2, JAG1, FTSJ3, UBC, URB2, MMP12, AFAP1L1, H2AC25, ALCAM, ZNF714, RELT, TEAD4, DEFA5, CLIP2, SPTLC3, TENT5C, SMIM24, ABCD3, VPS54, NAALAD2, NKAIN2, HGD, ZIC1, DNAI7, HAS2, ELP3, PPP1R15A, SLC17A3, E2F3, PLEKHA7, SLC38A2, ACE, PGK1, CALHM3, ZCCHC8, OPTN, LIN7A, EFNB2, CSKMT, RPL28, RIGI, GDPD4, RNF152, PAQR9, ADGRD1, POLA2, SAT1, DYNC2I1, TBX3, DPP10, PIK3CB, DHX37, WDR88, NUCLEOLIN, MAPK15, DGKG, KIF20B, RASAL2, DCLK3, RGS3, SMOC1, CADPS2, PRKDC, COL1A1, FAM78B, TUBB, ITIH1, KLK15, MYO6, PHYHIPL, METAP2, CDCA7, MALT1, ANK1, GABRB1, SOX4, C3, UBE2K, NFATC2, SDC4, ATP2B2, SORCS1, GTSE1, SMYD3, NUDT4, AGXT, G6PC1, TPX2, CCDC150, TOR1AIP2, PIANP, GRIN2B, POR, AFM, EHD4, PRSS12, UBA2, ZNF521, BOLA1, MAP1B, KIF5C, FGA, CDK6, RNF10, AURKA, CA5A, PRR11, LRRTM4, HSPA14, STK3, ALDH1A1, ZNFX1, TNNT3, DDX54, EEPD1, HECW2, C7orf57, PDLIM1, FBP1, MMP16, LAMA3, MT-ND3, FAM110B, KDM6A, CP, TANK, PCSK1, CHEK1, NME7, NR6A1, INSIG2, APOA1, VPS13B, FGFBP2, NRP2, MECOM, GLIS3, POLE, FUT9, FARP1, STRA6, SCMH1, PPP2R2B, EXOC6B, MT-ND2, ALLC, S100A6, CROCC2, CBR4, LAPTM5, CDO1, LPGAT1, MFF, ABAT, ADAMTS9, SLC12A2, COL4A6, PARD6B, TGFBR2, FADS6, DDX3X, SCTR, SYBU, A1CF, PPP1R14B, SLC18A1, AGTR1, RPL11, ACTB, ITGAL, RIT1, RPL13A, TPBG, NRCAM, RPL6, SCFD2, TRIM24, GLT1D1, ASB4, ABCA5, PLEKHA1, AFG2A, RAD51AP1, LRMDA, WLS, KLHL24, ABCB5, TFPI, LGMN, MLIP, RPS25, AGPS, HMOX1, ILDR2, KHDRBS2, ANOS1, TTN, EEF1B2, KCND3, MXRA7, CNTNAP3B, HEPACAM2, PTPRM, TUFT1, XPO1, ROBO2, HSP90B1, NOSTRIN, MS4A6A, ATRN, UGT2B10, MT2A, LRRC41, MCM7, SERPINA1, FGD4, KIF4A, UGT2B15, MGME1, SSR2, NTN4, LHX1, ZBBX, SEC16B, LIPG, RPS13, EID2B, KCTD12, RRM2, DIPK2A, RAD54L, SORBS2, C1QC, CD74, SGO2, RTTN, RASGEF1B, FHOD3, ABCB11, CYP2E1, DPP4, PPP1R14C, NUGGC, KRT19, CYP39A1, EFNA1, RPS3, GAS2L3, REG3A, DIAPH3, DSP, PPARG, ANKAR, HABP4, FGB, S100A14, EPHA4, GGT1, SLC25A13, QKI, NRG3, FGF9, CTSS, CDH11, ERBB3, LGALS1, SVIL, TRIM50, TAF5L, EPHX3, TNIK, COXFA4, RAD51B, PGM5, TUNAR, UBALD1, STEAP1B, METAP1D, FLVCR2, KCNT2, SLC25A33, MIA2, PARP8, HS3ST5, CAVIN2, DTNA, SFXN5, FOXP2, FANCB, DST, EIF5A, RSRC2, TSHZ2, CUZD1, CDHR4, MYO1B, ELAPOR2, DRAM1, ABCC1, KIZ, CTDSP2, TMSB10, DEPTOR, EIF3B, MB21D2, KITLG, STK39, EIF1AY, TCEAL8, HIP1, DYNLRB2, SLC38A11, PIGZ, MAP4K4, ATXN1, HDAC5, PDGFD, HEPACAM, IFITM3, LEPR, POLR2A, RPS3A, CRYBG3, CCDC183, STK24, WEE1, FNDC3B, PCK1, LDB2, ESPL1, ERICH4, CYP3A43, S100P, CHORDC1, IQCE, RUNX2, FTCD, CCNY, HMBOX1, MKRN3, CELF4, TOP1, PTX3, PITPNA, POLR1C, TERF2IP, EIF4A3, C1QTNF4, ZFY, PLCB1, GLYAT, ECM2, DDX21, CFHR3, EIF4G3, RPL24, CPEB4, CDH22, NSMCE2, ANKRD11, ACMSD, CACHD1, TSPAN32, ENPP3, ATAD2, NOVA1, FLNB, RAMP1, ATP11A, CCL21, BST2, SLC35F1, TMEM117, BEX1, ENTREP2, SHOC1, SLC7A14, HSPA4, CCNF, SELENOP, BANF1, DSCC1, SLC4A8, RPS8, TCIM, LGI1, DKK2, GPC3, PRKAB2, NAV1, GIPR, TYROBP, POLD3, GPNMB, LBP, RAB13, AFMID, SLC17A2, BRAF, ARLN, TTC39B, DCAF4L1, COL5A2, ACR, RPL15, MPC1, ANGPTL8, CCT2, ECH1, AKR1B10, RBM20, RBM39, ALDH1L1, PCSK1N, ZNF66, OOEP, GFRA1, SLC23A2, CCDC127, HMGB2, PDZRN4, RNF157, STIL, BIRC5, CDKL4, FBXL18, CFAP54, CHL1, ZNF385B, RPS16, DRC11, ANXA3, CYP4F3, ABHD17C, FGL1, FGF20, RBP4, PPARGC1B, DOCK4, ATP8A1, FGL2, SASS6, HMMR, DENND5B, POTEF, ATAD5, PA2G4, ACSL1, HS3ST3A1, ABHD3, STAC, LAMB1, SQSTM1, ETS2, SLCO3A1, KDM2B, RELN, CFAP210, PREX2, KMT2C, A1BG, RPLP1, THSD4, IQCK, PRDX6, TACC3, WDR49, TVP23C, MAP4, RAD18, APBB2, KIF15, TTC6, DLGAP2, CENPB, RNF19A, CYP4A11, ATP5F1B, TCP1, FKBP5, C1QB, GLS, CYP19A1, ANKRD30BL, BMP6, TBC1D32, PBX1, RPL23A, AFDN, SEPTIN9, TNFSF14, NBPF6, NEBL, GUCA2B, HELLS, SMOC2, RPL3, BAMBI, ALB, MRFAP1, DPYD, CDK14, SUSD3, KDM8, RPS12, SGO1, C8G, NEUROD4, MTUS1, IGFBP3, CENPK, CNTNAP2, DACH2, UCK2, SETD7, NAA16, APOE, PPP3CA, SRGAP2, HPR, MMS22L, SMARCA2, OTOR, CRYBG1, ZNF121, SNX9, KIF2C, ITGA5, UPB1, PSME4, AFF3, IQCH, SLC39A11, LEAP2, PLA2G2A, DLGAP5, IGF2BP2, THBS2, RPS9, RPS29, SEMA5A, SMC4, PDE4D, NEDD9, AURKB, SGTB, AFF4, YAP1, KLHL3, HS3ST3B1, PHLPP2, VMO1, KIF11, LYPD6, SBNO1, PDZRN3, ZEB2, COLGALT2, WFDC8, PCP4, SRP14, CTNNA1, SULT1E1, ACAA1, DPEP1, TOX3, UBE2H, DSCAM, ACSM2A, PRIM2, RPL30, ALKBH7, SOBP, TNFRSF10D, BLM, IL1RAP, KCNK3, CHGA, PPIA, PIK3C2G, TACR1, LDOC1, DUSP16, TNFRSF21, AGAP1, ELF3, GPBP1, SLC30A3, JPH1, CIP2A, RRN3, ZHX2, ESYT2, RHBG, GPR161, RAB3B, POU6F2, FAM111B, SLC22A13, ZDHHC14, CKAP2L, PID1, SLC22A3, KRR1, ID4, PAH, RASA3, SESN3, RAPGEF1, CDH2, DLG2, CDK5RAP2, AGO2, MT-CO2, BHMT, RPL27, ADH1B, GLCE, NOP10, WDR48, NSD2, FABP1, MATN1, TTF2, CBR1, LMO2, ABLIM3, EZH2, MYH7B, TMEM125, PARM1, SLC22A9, BDH1, WIPF3, NDC80, AGPAT3, ECHDC2, FMNL2, TPH1, TFB1M, RPS10, LRATD1, FST, CHN1, SFMBT2, BUB1B, AIF1, PRSS23, TTLL12, SEZ6L, CDH1, PAM, DAW1, FRMD4A, C4BPB, ATF6, ARIH1, ARHGAP11A, A2M, GEN1, SRRM4, POU4F1, FNDC3A, MAOB, GPR155, MT-ND6, EPHX2, DDX11, HLA-DQB1, ORM1, SHMT1, TGFBI, CD37, AMDHD1, ETFB, ARG1, SCCPDH, GNG4, DHH, UBB, DENND5A, RERE, SLCO2B1, BAG4, RPL7A, DNMT1, NR3C1, SLC1A3, TXNRD1, ADGRG5, SLC2A3, KIAA1217, SLC2A14, HTRA4, MT1E, FAM171B, MFNG, CKAP2, FSIP2, CHI3L1, SNTG2, SESTD1, CHST15, PDE4DIP, MANF, HSPA12A, GMDS, PDZK1, ACSS3, AKR1C4, SLC22A15, EPHA7, COPA, CYRIB, SLC27A6, NCAPG2, MEGF9, GYG2, DDB2, FAM241A, PIP5K1B, DISP3, RPL13, VPS13D, FBXO17, HNMT, REPIN1, AKR1C2, IL32, HSPA1A, TM6SF1, GNG2, MT-ATP8, CCDC9B, CYB5A, NPR1, SLC16A12, ZNF730, MT-ND5, ITIH3, SLX4IP, RAB11A, GLYR1, ACSM2B, ASCL5, RPS4X, ANXA13, FER1L6, CKMT1B, FANCI, FRAS1, ENAH, PPCDC, PRICKLE2, SPAG6, ASAP1, PAWR, KRT8, LGR5, EDN2, RAB3C, ENPP1, PTCH1, ZFC3H1, PHLPP1, VCL, ABCA1, TMEM176A, NCKAP5, PITPNC1, ETV6, TRH, OPN5, ZSWIM6, BACH2, RASSF3, B3GALNT2, GTPBP4, IFITM5, TROAP, FGF3, RAB11FIP1, COBLL1, SCAF11, SLC2A1, CFAP43, KCNU1, KDM3A, APOC1, HLA-DRB1, SERPINB9, CCN1, ZNRF3, TMEM256, CLXN, EMX2, PRTG, EIF5A2, DEPDC1B, MTARC2, ANKRD1, LGI4, PGRMC1, MAMDC2, CCNL1, NR1I3, DLK1, FMO1, TMEM171, RPL18A, MYOF, SERPINA5, HIF3A, ERVMER34-1, EIF1, JAKMIP2, KCNJ6, UTY, BTF3, NXN, SUMF1, MBOAT2, DUSP6, LMNB1, MT-CYB, C21orf58, MCM8, PUF60, PTPRC, CIDEA, SLC25A5, SCN3A, KCNK1, ADGRL2, URB1, ANKRD37, HLA-DPA1, COX4I1, RPL8, DRC1, PNMA2, RSPO2, CCDC18, PRKG1, JUN, HUNK, H3-3B, RASGRF2, KCNH7, CCDC74A, TMEM232, CACNA1D, SCLT1, CDC7, AHCTF1, PROM1, ABCB4, PLCB4, ONECUT2, ITGA6, IL1RAPL2, WASF3, GRM7, ELAPOR1, SACK1D, GATA4, ABTB2, TTC9, SLC6A16, SLC25A27, MACF1, CENPQ, PLCG2, MARCHF11, C17orf100, MAB21L4, SLC5A11, LPP, KIR3DL2, APOC3, MKI67, FRS2, COXFA4L2, VWA3A, SMTN, TOX, PAGE4, CA6, LRRC3B, E2F7, SMAD3, SH3YL1, GSTA1, SETBP1, DHRS9, C7, WDR19, TUBA4A, NAV2, PGCKA1, CIT, SLC15A1, JUND, ARMC2, HMGA2, ENHO, MYO3B, DTL, TRABD, RPS17, RGPD1, DCLRE1C, POU3F1, AHNAK, UGT2B4, PTMS, RGS7, ODAD4, CA3, NMBR, LGR4, FETUB, CLU, ST6GALNAC5, RTN4RL1, TFR2, STIP1, OBSCN, SOX6, MCUR1, GINS1, DLC1, BICC1, BMP2, BNIP3, C1QBP, NAA25, ZNF124, CYP3A4, ENTPD1, PARD3B, UGT2A1, PDIA4, STEAP2, DBI, INPP5D, PABPC1, CDCA8, LAMA4, TBC1D4, HBM, CTNNA2, GLUD1, PIF1, CYP4F12, APOLD1, CMTM7, SLC39A8, RPLP2, MAP2, GSTP1, MND1, SPRED2, ADGB, HSPA6, SGCD, PDK1, EFHC1, GCNT1, MROH9, PRAME, C1QTNF1, PFKFB1, COL18A1, GLRX3, LIN28B, SPC25, LRTM1, CYP3A7, CENPE, CXCL12, RPL35A, GFI1, MS4A8, RNMT, ASF1B, PTK2, ATF3, MYCN, BARD1, SLCO1A2, F11, SPRY2, RPL36AL, CENPU, OTX1, APOB, GREB1L, RAPGEF4, SULT2A1, TBX4, FAM171A1, CBLB, FAT1, FAM227A, STK33, FANCD2OS, RPL10, CCK, GAST, BHMT2, HLA-DRA, PPFIBP2, CCDC77, IQGAP3, HSPH1, SGCZ, RPL27A, PSAP, KLF12, DCLK1, RPL5, SPIDR, CAMK4, TBCK, RIMBP2, CACNA2D1, MTHFD1L, MGMT, TKT, KCNJ3, MKX, FCGR1A, SAE1, TCF4, SRPK2, PTP4A1, SOX5, PPP6R2, RHOBTB1, TRAPPC9, TWIST2, PCNA, KCNK9, ACOT12, PNPLA1, ARFGEF3, AFF2, SH3BP4, ATP5F1E, SERPINA6, KANSL1, IL17F, CDC20B, APRT, TLE1, STX3, WIF1, ZGRF1, APOA4, PRKD1, RICTOR, TBC1D31, EPHA6, LDLRAD3, RAD54B, ZNHIT2, NRXN1, MT1G, SNTB1, PPARGC1A, CRMP1, C6, CLIC6, PKIA, SORBS1, MYLIP, XPO5, PPFIBP1, PPL, CCND2, RFTN1, H2AC20, FRRS1L, APOO, COL27A1, CCR6, BMP7, NCAPG, MAML3, HBA2, NR5A2, ENOX1, FGF12, GLDC, CNGA3, H2AJ, GK, HNRNPA1, CEP295, C6orf118, H1-2, ATP5MC2, CTPS1, GPAT3, PACRG, PCNX2, RPS5, TNS3, SERPINC1, CCDC141, RPL38, CST1, LIPC, C12orf57, SELENOM, FHAD1, SLC7A6, NCAM1, ARPIN, CENPO, STRAP, DMD, CA4, RPS6KA3, BAZ2B, GCH1, NBEA, ESRRG, MTSS1, XKR6, SEMG1, KIF18B, LDLR, AGMO, FUT8, SGSM1, AKR1D1, MPEG1, ASS1, BTBD17, FUT7, LLGL2, ODAD3, CRIM1, KYNU, KLF6, MAT1A, PADI2, C8B, BCL11A, CCDC112, BMPR1B, MCU, CCNO, TIMM23B, FAM3B, GAMT, GULP1, S100A11, PPME1, AVIL, ARL17B, MRM1, HSPA5, TMEFF2, IHH, STXBP5, CEP128, STC1, ABCC3, RBM24, CPQ, RFWD3, HSPE1-MOB4, LURAP1L, ACP3, NPHS1, NEGR1, RPL12, F12, ST8SIA4, SLC17A1, BMPR1A, SPON2, GYPA, BAZ1B, PTMA, SLC2A9, CDHR3, ZNF423, BRCA1, SV2B, CCDC198, RFX6, VRK1, FHIT, APBA1, CSF3R, CRPPA, GORAB, SERPINA11, SLC44A5, IRX3, SNTN, FEV, AOPEP, CST4, FREM1, PTGR1, ATP6V0A2, MBP, HLA-DRB5, EXO1, ARL14EPL, PLIN1, TMPRSS6, CLMN, CRADD, BDNF, VANGL2, FAM20A, LATS2, RPS14, CCL20, NGLY1, HECTD4, AGXT2, DLGAP1, EXOC3L4, RHEX, SCN1A, TOP2A, MT1B, DACH1, TM4SF1, SLC7A8, PKN3, HDAC2, SNAP25, ZNF462, EXT1, KCNQ5, GRAPL, BACE2, MAK, APCS, MACROD2, INKA2, PLOD2, SLC6A11, ADH1A, FBLN1, MTMR7, RPS7, SPATA17, OTUD7B, ABCC2, ABCC6, MDM2, GRK6, NFASC, MT1F, TNFRSF10B, TMSB4X, CBX4, ADAM15, UNC79, CIMIP4, NCAPD2, BHLHE40, CERKL, CDCA2, TBC1D8, VEGFA, MELK, PTPN14, LMO1, NAMPT, NBPF15, BTBD9, ACKR5, VMP1, KSR2, GBE1, SCP2D1, TLR2, BMP5, ZNF804B, SLC25A20, ATF5, NQO1, TMEM108, SLC26A3, KLB, EZR, FAM181B, NDC1, F13B, MAFK, CATSPERT, C5orf34, CUX2, VPS37B, IQGAP1, ZNF90, CSTF2T, CYP27A1, OR10A4, RARRES2, MT-CO1, SYN2, ERC2, GINS4, MRPL41, DAPK3, EXOC7, KCNB2, IGFN1, RXRG, BLNK, FEM1C, ABCC8, AP4E1, MARCHF4, DEPP1, ITGB8, RPL41, TINCR, TSPO, NPNT, EBF1, SCN9A, CCDC146, EDAR, RPLP0, CLIP1, COX7C, RPS15, DHRS3, RIMKLA, ECT2, ULK4, IFI44, NFIA, HERC3, BAAT, TLL2, XKR7, ZRANB3, MAP3K13, CMIP, SLC25A21, LIG1, GADD45GIP1, CCDC138, AOX1, IFT81, DCDC1, SSB, XYLB, RIOK3, GRIP1, BRCA2, PYCARD, OR14A16, RABL6, EXPH5, NDE1, LDHA, GPS2, IQSEC3, DNAJB1, DOCK2, NOC3L, LONRF2, BICDL2, CHST11, SLC28A1, EML5, MGRN1, GDA, HYDIN, KANK1, PARPBP, DSN1, IGFBP7, FYN, SLC39A10, RERGL, CBLN2, NASP, PRKCQ, SIK2, TMEM178B, NAT8, HLA-A, GCLC, IL6R, FBXL7, HPN, KIF18A, ACSL3, NGEF, HSD17B2, GLYATL3, P2RY1, OSBPL6, TNS4, CFAP161, CCDC40, GCNT2, MCTP1, JAZF1, F9, TOE1, MOXD1, SERPINF2, HTR4, SORCS2, DHFR, RASGRP3, TNFRSF19, TPT1, DNM1L, RPL37, POU2F1, XIRP2, BRINP1, WWTR1, CAP2, TUBB4B, PPP2R2C, NLGN1, MPHOSPH9, MAPRE2, NCOA3, ESCO2, CARNS1, GALR1, HLA-DPB1, GPAM, VAV2, UQCRB, LNPK, TTLL9, USP27X, CDA, COL1A2, HLX, PAG1, IDH1, GABRA2, MBNL3, EIF5B, DNAAF9, KDM5B, CDK1, SPEF1, CD47, GASK1B, STAU2, PHLDB2, GPT2, NCAPH, SYT13, MBNL2, TAGLN2, MRPL12, PUS7, CALM3, COBL, ANLN, PDGFRA, TASP1, SNTG1, MBD5, PLEKHA5, NT5E, ELP1, MID1, RPS23, ANKRD44, CCT3, TTPA, POLA1, CFAP45, CADM1, CALD1, TICRR, IL7, EGLN1, PLXNA2, TCOF1, LIN28A, SERPINE1, HPCA, TTLL7, UBE2B, SSBP3, LRRC4C, SLC38A4, MLF1, NLGN4Y, PLCZ1, ARL4C, SUGCT, PTPRK, MCM10, AMBP, TGFB2, CAPN12, CDC45, TXLNB, SLCO4C1, CSTB, CD302, CALCRL, ABCA4, STMN1, KAZN, FLNC, PLG, EPB41L5, PHAF1, PLEKHG1, PLSCR5, KIF6, ETV1, NEMP1, GLCCI1, GOT1, IGFBP5, CDC73, SCG3, AIG1, NUP153, AFP, R3HDM2, SLC22A25, MLLT3, FBXL13, GABRB2, DOK6, MTARC1, SLC17A4, GSTA2, SYK, PRSS48, PFKFB4, RPS19, BRIP1, TGFA, RPL34, MBL2, HS6ST1, IL17RD, RPS15A, FGF8, APOA2, RIMS2, NDUFB11, BUB1, DEPDC1, FYB2, SYT4, NAP1L1, EPAS1, FANCA, USP9Y, KIF7, MST1, CPT1A, NLRP6, MYO10, FMOD, ABTB3, KIFC1, MOGAT3, MSMO1, GALNT13, BBS9, TMC7, GPX4, PKP4, DEK, ESM1, ABCG5, CDC25C, CFH, DNA2, WIPF1, ZNF710, TENM3, PNCK, SUCO, TRIM43B, BAG3, ADAMTS16, ONECUT1, PCBP3, EFCAB11, FBN2, PTCHD4, NUP107, SYT1, SLCO1B1, FYB1, POLG, TAC1, WDR62, MCPH1, LIFR, GPD1, GNAO1, DGKB, FMO5, ELAVL4, GSC, ZBTB7C, CCDC88C, CST7, TPI1, TAX1BP1, BCL2L1, ORC6, H3C3, GREM2, GJD4, H4C3, ATOSA, SERPINE2, ADAM19, SHISA6, OR6C4, ASB18, ORM2, MPDZ, LHFPL6, CFAP99, RPL14, ANTXR2, SLC22A10, LIN9, ZMYND8, PTPRG, CNTNAP3, GDF15, PPP2R1B, DBF4, CRY1, GPD1L, SYNCRIP, PER2, GABRB3, KIF22, CCDC170, EEF2, ASXL1, SCARB1, EIF4B, TOMM20, EVA1C, CCDC33, GCKR, SLC38A1, ST6GAL2, CAMK2D, PAX4, RTKN2, PALMD, HIVEP2, SKA3, CNTNAP5, CTNNAL1, PNPLA3, UBE2I, LEF1, RORA, MT-ND4, JPH2, TUSC3, CPAP, MT-ATP6, ARL15, GPX2, CFAP77, SLC25A6, C16orf89, CLIC5, RPS20, KIF23, MCOLN3, UHRF1, VSTM2L, IGFL4, TMEM176B, SYT14, APCDD1, GRK3, AGBL4, RFC3, MIS18BP1, S100A10, XRCC2, PRDX1, KCNG3, CYP3A5, ARHGAP12, DNAI3, NUSAP1, TNFRSF10A, NAPRT, ADGRG6, ATF7IP2, ALAS1, KCNQ1, TMEM196, KNTC1, PRAG1, ENO1, PALM2AKAP2, HDGFL3, SINHCAF, KLHL29, MED13, CASZ1, ALK, SLCO5A1, OGA, S100A1, MRS2, UQCR10, HMGA1, HS3ST4, ITPR2, ROBO4, RNF43, PLK4, AGT, BAIAP2L1, LYPD6B, PLA2G4C, C1QA, TMTC2, DAB1, XPO6, AHSG, PAX3, TMEM114, CARMIL1, FRMD6, FIGN, IZUMO1R, DDAH1, NEDD4L, CADPS, PPARA, TNFRSF12A, B3GNT7, SH3D19, ZBTB16, UROC1, FOXP1, PPP2CB, PCDH11X, RACGAP1, KIAA1958, KDM5D, ERRFI1, UGCG, CDH6, RASSF6, RABGAP1L, PDLIM5, GC, CLDN14, CHAF1A, CMKLR1, ZNF608, VCAN, NOLC1, PFN1, MYO7B, CDKN2C, GREB1, ADGRL3, H2BC5, KCNIP4, DYNC2H1, AUTS2, MSI1, PRSS58, SKA2, TEAD1, STPG2, INSR, UBE2N, SEMA6A, TSPAN5, CHAF1B, HMCN1, LYZ, NHS, MAD1L1, TIFAB, GAREM1, TAOK3, MAN2A1, LIMA1, PBK, FAM135B, NAALADL2, SAA1, ZFAND5, POLR2L, LUM, TTR, ANKRD55, MPPED2, TBCEL, ZNF43, SLC4A7, HBA1, SERF2, SP100, H2AZ1, ADAMTSL1, RPS18, RBL1, GPX7, RGS10, DCT, SLC7A2, OSBPL10, NKD1, TSPAN11, OR5AK2, VAV3, TMEM135, MGP, ADI1, SATB2, PRLR, DNAI1, ABCG8, PROSER2, KCNH8, ZNF638, RAB17, TFRC, RPL35, HNF4G, UXS1, MCM3, NDUFA1, TBC1D5, ITGA2, C19orf53, RPL4, ERN1, NUF2, SH3RF2, DYNLL2, CD200, LSS, PPP1R16B, LHFPL4, HDAC9, PKHD1, RHOU, TRPM3, VPS13A, EMP1, NEIL3, SLC16A7, SLC2A2, HKDC1, TSPAN18, DUSP10, WWC1, VSNL1, SPARC, NTM, DDT, OTUD7A, VIM, CACNA1B, PTN, CD8B, LIX1, KRTAP20-4, RACK1, SCG2, FANCD2, NRXN3, FN1, HSP90AA1, JAK1, BAALC, WWC2, ARHGEF28, ROR1, MMP9, DPYSL2, SSUH2, GCOM1, GAPDH, NR1H4, MATN3, KNL1, PRDM1, PTTG1IP, TTC21B, SPP2, SEMA3C, PLXDC2, FAM13A, GRB10, RAPGEF5, SARDH, SYNE3, HK2, KIF24, FMN2, RNF220, FABP5, TNS1, ZNF704, SLC51A, DDIT4, PLA2G4A, ATP10A, RPL18, NCAPD3, SH3RF3, WNT10B, AHR, MT-CO3, ASPN, CRELD1, PEBP1, ADCY2, CBR3, HPD, CYP2J2, SLC41A2, WWOX, CYSLTR2, MUCL1, RPL10A, ZBTB20, ATRNL1, PBX3, CKAP5, CST3, RPS27, CEP192, PPM1H, HIVEP1, ACTG1, HPX, CES1, LDLRAD4, CFAP61, IGFBP1, CRLS1, TLR10, IRX5, CPS1, PTPRN, CTSC, AKR1C1, MPC2, IL6ST, GSDMB, B2M, CEP152, CERS4, HAL, TMEM67, FTH1, CMSS1, FXYD7, TUBA1B, STXBP5L, RPL21, UNC80, USPL1, SDK2, TBX5, PKM, CORO1C, SORL1, SLC7A11, MYBL1, TOGARAM2, ERICH1, MAGI1, SLC9D1, IGF2BP3, DDN, NABP1, DBF4B, EGFR, EDN1, CSRP2, CD7, GRAMD2B, DISC1, PIP5K1A, DMGDH, SRPK1, LTBP4, IL17RB, PPP1R9A, NR2F1, XKR8, SLC25A12, DNAH7, LRRIQ1, FGFR1, COL3A1, RPL37A, AQP9, RPS11, NDRG1, EFNA5, EBP, CSE1L, CCDC148, HLA-F, TMPO, P4HA1, ATP5MC3, KDM7A, CEP126, UBL3, PRKAG2, MRTFA, HP, SEL1L3, PSD3, SLC25A47, KIF1A, VSTM4, WFDC11, AMBRA1, CENPF, HNF4A, SULT1C2, FOXK2, CLDN3, ZSWIM5, DCAF6, SHCBP1, RANBP17, IQGAP2, CRYL1, NR5A1, MAP6, SLC13A5, SCUBE2, ARHGAP26, TEKT1, PLD1, FREM2, ITPRID2, BSND, CLYBL, ANGPT4, THRB, LRRFIP1, ODC1, SLC16A4, TTLL5, PGAP1, CFL1, VWA2, ST18, ANKRD30B, CPNE7, GRIK2, YBX3, GDAP1, ATP2A3, CHST9, GMPS, CD44, ATP9A, ACSM3, GDNF, DCX, PCBP2, FAM110D, BEST3, OPRD1, SCD, OSBPL9, ZIC5, BGN, MCCD1, APOH, FRRS1, TSC22D2, PCBP1, MAML2, RPL17-C18orf32, ADCY9, CFAP300, BMP4, SGIP1, PECR, CNR1, DLG1, CRABP2, PCOLCE2, HSP90AB1, TP63, RPS2, SAMD12, MT-ND1, EPHX1, SST, UGT2B7, CFAP221, AMD1, L3MBTL4, RPS4Y1, TRERF1, AP3B2, DDX3Y, ISM1, OVOL2, FGG, PABPC3, MOK, OMD, TF, EPHB2, ELL2, IFI27, GPN3, GATA6, SLC6A1, NKAIN4, TOMM22, RPS27A, TEX19, LRBA, OST4, FPR3, ACOX1, ARMC3, ADK, MME, HMGCS1, TAX1BP3, ADAM23, NCOA2, RPL23, CEP85L, RBMS3, GHR, KREMEN1, JARID2, PEG10, SLC16A10, CCSER1, CECR2, SLC25A42, RBMS1, SGMS1, CALHM4, STMN2, IMMP2L, MPP7, FABP4, GAS2, HIVEP3, SEMA3A, MCC, PARD3, SLC45A3, PRRX1, HS3ST1, GRIA1, TTK, KMO, EEF1A1, MAGI2, FRMD3, PLD5, FBXO31, EIF3A, RPL32, TDG, NFE2L2, FOXE3, NRP1, SCP2, ABCG1, SLC22A23, MTBP, SSR4, ZNF814, RFX3, RGN, CDKAL1, ERICH2, KNG1, TIMP1, CDCP1, GNG11, ZNF519, CENPP, NRG1, SLC7A1, DCDC2, RBM14, CPNE8, PTPRZ1, DENND4A, MYBL2, NBPF19, MEST, PLCH1, HJURP, MLXIP, FHIP1A, TNRC6A, SAMD4A, ZMYND10, CPA6, TIMM13, MYOM1, ALOX12B, TACC1, NOTUM, SHANK2, DCN, MMP26, JMJD1C, ITGB3BP, SPC24, VWA5B2, CDYL2, AKAP8, ASGR1, PRODH2, KIF13B, SART3, METTL8, ACSS2, UBE2O, MDK, SCGB3A2, SH3RF1, CKAP4, MEP1A, KIF26B, CENPI, CHEK2, CTBP2, DTNB, CHPT1, EPS8, CDH9, CFAP97D1, CLSPN, GPC6, ABLIM1, RPL22L1, CEMIP2, SIX4, SLC22A7, GAD1, FANCM, SYTL2, SDCBP2, KIF14, REG1A, AMIGO1, MCM5, XRCC5, PCDH9, SLC7A5, KIAA1755, MDC1, RPL29, RPL31, CHTF18, DKK4, CLPSL2, EML4, UST, FMO3, GRM3, RPL36, POLQ, TXNIP, PTPRN2, SHFL, ANKUB1, SPINK1, ANKEF1, GPHN, ARNT2, HBB, RREB1, ANXA2, PAX2, C10orf90, NACA, CFAP107, KANK4, HLF, RPS24, KRT18, LONRF3, KLC4, SFN, FKBP4, PGC, AMER2, ZNF367, S100A9, NRIP3, SLC1A2, TLE4, POLE2, PPP1R1C, ASPM, ERICH3, PTGES3, RGS2, ZFAND3, CEP112, FRMD5, ADAMTS18, SLC10A3, MT-ND4L, FGF13, MED13L, IL4R, APOA5, EPPK1, HDAC4, ROMO1, GPC5, CDC14B, RGL1, IARS1, FARS2, ANTXR1, LRPPRC, HINT1, PRKN, RPSA, TDRD15, UPP2, RASSF8, PPA1, ZAP70, ENPP2, NFAT5, SPATS2L, PCSK6, DPYS, FANCE, DOCK5, ID3, KIFC3, CHSY3, RPS6, MLXIPL, RPL7, ADAMTS19, AFAP1L2, SRRM3, ALDOB, ARSL, MYH11, WDR43, THSD7B, HMGCS2, EDDM13, LARP4, SHLD2, RBPMS, PPIB, MEX3B, MERTK
